Paper: PMC12101187
Source: Rummagene, which extracts columns of genes from supplementary tables. Genes are given as human symbols even where the study used another organism, and not in the table's order.

Column: ijo-66-06-05751.nxml-Table_I-Gene
Genes (8): PTEN PIKFYVE AKT1 INPP5D PLCB4 PRKCA INPP4B PIK3R1
